Paper: PMC11659569
Source: Rummagene, which extracts columns of genes from supplementary tables. Genes are given as human symbols even where the study used another organism, and not in the table's order.

Column: NIHMS2038880-supplement-1.pdf-0-Antigen
Genes (6): CD4 CD8A EGFR FOXA2 SOX17 SOX2

Column: NIHMS2038880-supplement-1.pdf-1-CD25
Genes (9): CD69 CD80 CD83 CD86 FOXP3 IKZF2 IL7R PDX1 TFRC

Column: NIHMS2038880-supplement-1.pdf-4-Probe
Genes (13): CHGA GCG GCK IAPP INS ISL1 KCNJ11 NEUROD1 NEUROG3 NKX2-2 NKX6-1 PDX1 SST
